Paper: PMC3953552
Gene lists read by software from the paper's tables and supplementary files (Rummagene). Names were converted to human gene symbols, whatever the organism studied; row order is not kept.

Column: pone.0091666.s001.docx-2-Gene
Caption: University (OHSU) [18]. Baseline characteristics of the cohort are summarized in Table S1 in **File S1**  Contains tables S1, S2 & S3, and figure S1. (DOCX)  Click here for additional data file
Genes (45): RARA, EPHA2, NGFR, PDGFRB, POMC, APC, KIT, MMP14, HOXA5, CDKN1B, EFNB3, MMP9, RAP1A, HTR1B, SERPINE1, SEPTIN9, ALOX12, SCGB3A1, MMP7, PYCARD, RARRES1, ACVR1, NGF, CSF3, HFE, GSTM2, NEU1, ZNF215, CDH17, ADAMTS12, TRIP6, TRIM29, TJP2, GSTP1, SLC14A1, KRT5, RARB, ELK3, PEG3, TIMP1, MFAP4, DES, CFTR, STAT5A, IL1RN
